Paper: PMC1904358
Gene lists read by software from the paper's tables and supplementary files (Rummagene). Names were converted to human gene symbols, whatever the organism studied; row order is not kept.

Column: pgen.0030094.st002.xls-Sheet1-Unnamed_1
Caption: the TSSs of their human target genes (ranging from 0.1 kb to 86 kb) (**Table S2**)  Distances of GREs Relative to Adjacent Gene Are Conserved in the Mouse GenomeThe distances were calculated based on coordinates of the mouse aligned GREs (mGREs) and TSSs of the GR-regulated mouse homolog genes obtained from UCSC Genome Browser. The TSS of the longest transcript was used for this calculation when a gene has multiple variants. Bold letters represent the distance of the GREs relative to the adjacent gene in mouse.(21 KB XLS)  Click here for additional data file
Genes (9): ARHGAP26, ARMC12, BEST2, DDIT4, FKBP5, MT2A, SCNN1A, SGK1, TSC22D3

Column: pgen.0030094.st001.xls-Sheet1-Supplemental_Table_1_Glucocorticoid_Response_in_A549_Cells
Caption: arrays but were not steroid regulatory targets were associated with A549 GBRs (Figure 2; **Table S1**)  Dex Responsiveness of Steroid Targets from Other Cells in A549 CellsQuantification of relative mRNA levels by qPCR of a subset of the 587 genes (denoted at ChIP-chip Spanned) included in the ChIP-chip arrays (Figure 2) showed that they were not dex responsive (less than 1.6-fold change) in A549 cells after 4 or 8 h of treatment; U2OS source genes are responsive to dex in U2OS but not in A549 cells; Other cells source genes are potentially steroid responsive in other cells but not in A549 cells. Analysis with qPCR confirms that a majority of these genes were indeed not responsive to dex in A549 cells after 4 or 8 h of treatment. Values shown are fold changes comparing dex and ethanol treatment averaged over at least two independent experiments. Bold letter genes are those that are dex responsive in A549 cells.(23 KB XLS)  Click here for additional data file
Genes (20): ASB9, CDKN1B, CYLD, CYP4B1, DPP4, EFNA1, F3, HPS4, IRF8, MLYCD, MSX2, MYC, NALCN, NET1, NSDHL, PDE4DIP, PDGFA, SERTAD1, SLC9A2, ZNF30

Column: pgen.0030094.st001.xls-Sheet1-Unnamed_5
Genes (25): ANK3, AP3S1, ARHGAP26, ASB13, CDC42SE1, CREB3L2, DCBLD2, DST, KANK3, LAMB1, MCEE, MMP7, MTFP1, MTHFD2L, PDE4C, PF4, PGS1, PMEPA1, RNF8, SCAP, SEC22C, SFMBT2, SOX13, THOC3, TJAP1
